Gene lists read by software from the paper's tables and supplementary files (Rummagene). Names were converted to human gene symbols, whatever the organism studied; row order is not kept.

Genes (19): MYH6, MYH4, MYH2, MYO9A, MYO7B, MYH1, MYH7, MYH15, MYO6, MYH8, MYO10, MYH11, MYH3, MYO5A, MYO7A, MYH7B, MYO9B, MYH13, MYH14
Column: 1471-2164-11-172.nxml--Gene
Caption: Twenty-two human myosin heavy chain genes MYH**1**  Myosin heavy chain SNPsaMYH13MYH6MYH1MYH7MYO10MYH7BMYO7AMYH14MYO6MYH15MYH8MYOIEMYH11MYO9BMYH4MYH3MYO7BMYO9AMYH2MYH12

Paper: PMC2848645
